Paper: PMC13646174
Source: Rummagene, which extracts columns of genes from supplementary tables. Genes are given as human symbols even where the study used another organism, and not in the table's order.

Column: Table1.docx-4-Gene; Table1.docx-6-Gene
Genes (6): SPHK1, SGPL1, CERS4, SPHK2, ASAH1, UGCG
